Source: Rummagene, which extracts columns of genes from supplementary tables. Genes are given as human symbols even where the study used another organism, and not in the table's order.

Genes (99): APRT, BANF1, CFL1, CHCHD2, COX5B, COX6A1, COX6B1, COX6C, COX7A2, COX7B, COX7C, COXFA4, DCTPP1, DNPH1, DYNLL1, EBNA1BP2, EIF4EBP1, ENO1, FABP5, GSTP1, GTF3C6, H2AZ1, HSPE1, LDHA, LSM7, MAGOH, MDH2, MICOS10, MRPL12, MRPL21, MRPL24, MRPL36, MRPL51, NAA38, NDUFA1, NDUFA11, NDUFA12, NDUFAB1, NDUFB11, NDUFB2, NDUFB3, NDUFB4, NDUFB6, NDUFB7, NDUFC1, NDUFC2, NDUFS5, NDUFS6, NEDD8, NHP2, NME1, NPM3, NUTF2, OAZ1, PARK7, PDCD5, PEBP1, PFDN2, PHB1, PHPT1, POLR2E, POLR2F, POLR2L, PPIH, PRDX4, PRMT1, PSMA7, PSMB6, PSME2, RAN, RBIS, SERF2, SF3B5, SLIRP, SNRPB, SNRPC, SNRPD1, SNRPD2, SNRPE, SNRPF, SNRPG, SSB, SSBP1, TIMM13, TIMM8B, TMA7, TMED9, TMEM147, TOMM22, TPI1, TRMT112, TXN, TXNDC17, UBB, UBL5, UQCC2, UQCR10, UQCRQ, WDR18
Column: bcd-24-0342_supplementary_tables_s1-s21_suppst1.xlsx-S4_-_NMF_Gene_Programs-OxPhos

Genes (99): ACVR2B, ALDOA, ARF6, ARL5A, ARL6IP4, ATF7IP2, BZW1, CBX3, CDC42, CENPV, CIRBP, CMPK1, CNOT1, COX7B, CSDE1, DNAJB6, DONSON, EIF4G2, EPC1, FAM133B, GCSH, GTF3A, H2AZ2, HMGA1, HMGB1, HMGB3, HMGN1, HMGN2, HNRNPA0, HNRNPA1, HNRNPA1L2, HNRNPDL, HNRNPH1, HNRNPK, HNRNPM, KRT10, KRTCAP2, LSM14A, LSM4, MARCKSL1, MIF, MRPL23, MTDH, MZT2A, NBEAL1, NDUFA13, NDUFA3, NDUFA5, NDUFB1, NME1-NME2, ODC1, PABPC4, PAIP2, PCBP2, PCNP, PET100, PFN1, POLR2J3, POLR2L, PPDPF, PPP1CB, PPP1CC, PRELID1, PRPS2, PSIP1, PTMA, PXMP2, PYURF, RAD23B, RANBP1, RBM3, RSL24D1, SEC61G, SERPINE2, SET, SFPQ, SKP1, SLBP, SMARCE1, SNRPD2, SNX3, SRP9, SRSF6, STRAP, SUMO1, SUMO3, TCEA1, TMA7, TMED2, TOMM5, UBE2D3, UBE2E3, UQCRFS1, WTAP, YBX1, YWHAE, YWHAH, YWHAQ, YWHAZ
Column: bcd-24-0342_supplementary_tables_s1-s21_suppst1.xlsx-S4_-_NMF_Gene_Programs-Unk_1

Genes (100): AKR7A2, ALDOA, ARID1B, B3GALT6, BAG1, BCL7C, BOLA2B, C1QBP, C1QTNF4, CCDC85B, CEBPA, CHCHD10, CITED4, COPRS, COX5A, COX5B, COX8A, EBPL, EIF2AK4, ETV6, FAM174C, FAU, GAMT, GNAS, GNB1, GTF3A, H2AZ2, HEBP2, HMGA1, IGFBP7, IMPA2, ITGB1BP1, JTB, KHSRP, KRT10, LAGE3, LSM4, LYL1, MKKS, MLEC, MRPL11, MRPL33, MRPL41, MRPL51, MSRB2, MTDH, MZT2A, MZT2B, NAA38, NACA, NDUFB2, NDUFS6, NENF, NHP2, NPM3, NPW, OAZ1, ODC1, PDCD2, PDCD5, PDCD7, PGLS, PGP, PHF19, PHTF1, PPP1R14B, PRELID1, PSMA7, RABL6, RAC3, RCC2, RNASET2, SAC3D1, SAPCD2, SEC61B, SERP1, SIVA1, SMDT1, SNF8, SNRPF, SRM, SRRM2, SRSF9, SSBP4, SSU72, STUB1, TMEM147, TMEM160, TOMM7, TPT1, TRIM28, TSR3, TXNL4A, UBA52, UBL5, UQCR10, UQCRH, URI1, UXT, YDJC
Column: bcd-24-0342_supplementary_tables_s1-s21_suppst1.xlsx-S4_-_NMF_Gene_Programs-Unk_2

Genes (99): ACIN1, AKAP9, ANKRD11, ANKRD36, ANKRD36C, ARGLU1, ARID1B, ASPM, ATAD2, ATAD5, ATRX, BAZ1B, BDP1, BOD1L1, BPTF, BRCA2, C21orf58, CCDC88A, CDK12, CDK6, CENPF, CEP350, CHD4, CLINT1, CNTRL, DDI2, DDX17, DDX18, DDX3Y, DDX42, DHX36, DYNC1H1, EIF3A, GOLGA4, GOLGB1, GOLIM4, H1-5, HLTF, HNRNPD, HNRNPU, HP1BP3, IQGAP2, ITGA4, ITPR2, KMT2A, KTN1, LARS1, LUC7L3, MACF1, MDN1, MIS18BP1, MSH6, MYO16, NIPBL, NKTR, NOP14, NUCKS1, NUCLEOLIN, OSBPL8, PAXBP1, PCM1, PHF3, PHF6, PKN2, PNN, PRKDC, PRP4K, PRRC2C, RALBP1, RB1CC1, RFC1, RIF1, ROCK2, RREB1, RYBP, RYR3, SCAF11, SET, SETD5, SLK, SMARCA5, SMC1A, SMC3, SON, SPEN, SRRM2, SUPT16H, SUZ12, TCERG1, TNRC6B, TPR, TRIP11, WDR43, YTHDC1, ZC3H13, ZMYND8, ZNF292, ZNF326, ZNF638
Column: bcd-24-0342_supplementary_tables_s1-s21_suppst1.xlsx-S4_-_NMF_Gene_Programs-Unk_3

Genes (92): ANKRD42, APOBEC3B, BCO2, BEST1, CACNA1A, CASK, CCT8, CFAP251, CHURC1, CLEC2D, CLN3, COMMD1, COMMD6, COX16, CRYBB2, CXCL14, DUSP18, DYNC1I2, EDARADD, EIF3C, EIF3CL, EIF5AL1, FGF23, FKBP1C, FOXP1, FRG1, GMFB, GPM6A, GPR85, GREM1, GSTM1, H3-5, HAP1, HAUS4, HLA-DQB2, HLA-G, HNRNPA1, HNRNPA1L2, HYPK, KCNJ3, KRTCAP2, LRRC69, LYLDT1, MICOS10, MIF, MIX23, MRPL30, MRPL33, MRPS28, MYO10, NAA38, NACA2, NBEAL1, NDUFA13, NDUFB1, NDUFC2, NDUFS2, NEUROD2, NHSL2, NME2, NOL12, NPM1, PABPC1, PABPC3, PET100, PFDN4, PMS2, POTEE, PSMA6, PSMB10, PSMD9, PTPMT1, PTTG2, RBIS, SH3D19, SLIRP, SLITRK5, SMN2, SNRPE, SSTR2, STAG3, TAF9, TBCA, THOC3, TIPIN, TMA7, TMEM70, TOMM5, ZNF302, ZNF525, ZNF90, ZNG1A
Column: bcd-24-0342_supplementary_tables_s1-s21_suppst1.xlsx-S4_-_NMF_Gene_Programs-Unk_4

Genes (100): ACVR2B, AGPAT2, ALDOA, ARL6IP4, ARPC1B, C1QBP, C1QTNF4, CALR, CCDC85B, CEACAM4, CHST13, CLEC11A, COX16, COX5A, CYC1, DCTPP1, DONSON, EBPL, ECE2, EIF4A1, EIF4EBP1, ENDOG, ENO1, FABP5, FKBP5, GCSH, GMDS, GSDMD, GTF3A, HAGHL, HGF, HLA-A, HNRNPD, HTRA3, IER2, IGFBP7, IMPA2, LAPTM4B, LDHA, LY6E, LYL1, MATK, MATR3, MBOAT7, MFNG, MIF, MLEC, MRPL23, MRPS34, MZT2B, NME1, NME1-NME2, NOL12, NPDC1, NPM3, NPW, NT5C3B, NUDT8, OSM, PDIA3, PFN1, PGK1, PIM1, PKM, POLD4, PPIF, PRELID1, PRMT1, PSMB8, PSME2, PTGES2, PWP2, RAB32, RAB34, RAB8A, RAC3, RANBP1, RBM27, RCN1, SERPINB6, SRM, SRSF9, SSBP4, ST3GAL4, STUB1, TAF9, TMEM121, TMEM147, TMEM160, TMSB15B, TOMM40, TPI1, TPM3, TUFM, TXNL4A, U2AF1, XBP1, YBX1, YBX3, YDJC
Column: bcd-24-0342_supplementary_tables_s1-s21_suppst1.xlsx-S4_-_NMF_Gene_Programs-Unk_5

Genes (98): ABHD17A, AKT1, ALYREF, ANKRD13D, ARHGAP4, ARHGEF18, ARL8A, ARRDC3, BASP1, BRI3, BTBD6, CBX4, CD81, CDC42, CITED4, CLPTM1L, COX16, CSK, CSNK1G2, CTDNEP1, CTSZ, DDX17, DGKZ, DUS1L, DUSP5, EFHD2, EHBP1L1, EIF3B, EIF4A1, FAM89B, FBRSL1, FLNA, FMNL1, FOSL2, GNAI2, GNAS, H1-10, IRAK1, JUND, KIAA0930, KLF2, LCP1, LENG8, MAP2K2, MAPKAPK2, MATR3, MAZ, MBD2, METRNL, MFSD12, MKNK2, MYO15B, NBEAL2, NCK2, NPTN, PABPN1, PHC2, PILRB, PKN1, PLEKHO1, POLD4, PPP1R14B, PRKCB, PTEN, PTP4A2, PTPRC, RBM38, RFNG, RNPEPL1, SAP30, SIPA1, SMARCD2, SRSF9, STK11, STK24, STT3B, TAF10, TAMALIN, TCIRG1, TGFB1, TIMP2, TLE5, TMEM238, TMEM259, TRIM28, U2AF1, UBALD2, UBE2M, UBE2R2, USF1, USF2, VAMP2, VEGFB, YPEL3, ZFPM1, ZNF775, ZNF787, ZNRF2
Column: bcd-24-0342_supplementary_tables_s1-s21_suppst1.xlsx-S4_-_NMF_Gene_Programs-Unk_6

Genes (81): ABCB1, ABI3BP, ACKR4, ADPRM, ANGPT1, ANKAR, ARMCX2, AVP, BAIAP3, CACNB2, CALN1, CCDC175, CDH7, CEP68, CHRM3, CLEC3B, CNST, CRHBP, EFNA1, EHD2, ELN, EMCN, FAM219B, GUCY1A1, HLF, HSD17B14, IDS, KRABD2, LAG3, LIMCH1, LRBA, LRRC70, MAFF, MAPKBP1, MMP28, MSMP, MTURN, MYH7B, NBL1, NEK11, NFATC2, NKIRAS1, NPDC1, NPR3, NRIP1, OXT, PBXIP1, PCDH9, PDZD2, PGLYRP2, PHLDB2, PNISR, PPFIBP1, PREX2, PRKCH, PRKG1, PRKG2, RAPGEF3, RASSF6, RBPMS, RGP1, RIC3, RNF125, ROBO4, SELENOM, SHF, SSBP2, STARD9, SULT1C4, TCEAL2, TFPI, TMEM140, TMEM163, TSC22D1, ZBTB20, ZBTB8A, ZNF165, ZNF33B, ZNF572, ZNF709, ZSCAN18
Column: bcd-24-0342_supplementary_tables_s1-s21_suppst1.xlsx-S10_-_scAML_DiffState_Markers-HSC_MPP-like__Top100_scAML

Genes (93): ABRAXAS1, ACAP1, ADA, ADPRM, AGAP2, ANGPT1, ANGPTL6, ARHGAP25, ARHGEF17, ATP8B2, B4GALT6, BAALC, BSPRY, C1QTNF4, C2CD2, CAPN11, CARF, CD200, CD34, CD99, CLDN15, CLIP3, COL24A1, CYB561, DNMT3B, DPEP1, EGFL7, ERGIC1, ETFRF1, FAM219B, FAM228B, FHIP2A, GBP4, GNPTAB, GRAMD1C, GRAP, GUCY1A1, HOPX, IPO11, ITM2A, JUP, LCT, MACF1, MAP1A, MAPKBP1, MMP28, MPG, MREG, MYO5C, NOA1, NPDC1, NPR3, ODF2L, OSBPL10, PBXIP1, PGBDF, PIK3R1, PNISR, PRKCH, PROM1, PRR5L, PRX, RBPMS, RNF125, ROBO4, RPAP2, RSPH1, SCAI, SCARF1, SCRN2, SDCCAG8, SHANK3, SHF, SLC17A9, SMIM17, SMIM24, SPACA9, SPNS2, SSBP2, ST18, STMN3, STN1, SYTL1, TGFBRAP1, TMEM25, TMEM63A, TNFSF4, TRAF3IP2, TRAF5, TXLNB, TXNRD3, ZBTB8A, ZEB1
Column: bcd-24-0342_supplementary_tables_s1-s21_suppst1.xlsx-S10_-_scAML_DiffState_Markers-LMPP-like__Top100_scAML

Genes (87): ACY3, ADA, ARHGAP25, ARHGEF7, BCAS4, BCL11A, BLNK, C2CD2, CARD11, CCDC148, CCL25, CCR7, CD200, CD3E, CD7, CD79A, CEACAM1, CEACAM21, CLNK, COBLL1, CYFIP2, DGKA, DHTKD1, DNTT, DYRK2, EVL, FCMR, FGD6, FMO5, FXYD7, GPR174, IL2RA, IL7R, JCHAIN, KCTD9, KLRB1, LCK, LDLRAD4, LIME1, LRRC28, LTB, MAP1A, MB, MILR1, MMP11, MYLK, MYO7B, MZB1, NCOR2, NEGR1, NPTX2, ODF2L, PAN3, PIK3C2B, PIK3R1, PNISR, PRR5L, PTH1R, RASD1, RNF125, RPS6KA2, RSPH4A, S100Z, SATB1, SCAI, SDK2, SEC61A2, SEMA5A, SLC38A1, SLC7A6, SPNS3, SPON1, STARD9, STN1, STT3B, SYT2, TASP1, TCF4, TMEM63A, TNFRSF18, TNFRSF4, TNFSF4, TOX2, TTC24, TTN, UMODL1, ZCCHC7
Column: bcd-24-0342_supplementary_tables_s1-s21_suppst1.xlsx-S10_-_scAML_DiffState_Markers-Early_Lymphoid-like__Top100_scAML

Genes (86): AKAP12, APBB2, BACH2, BCAS4, BCL7A, BLK, BTBD3, C3orf52, CAMK4, CCDC191, CCDC81, CD19, CD22, CD24, CD27, CD72, CD79A, CD79B, CDC25B, CDHR3, CECR2, CFAP73, CMTM8, CORO2B, CYGB, DTX1, EBF1, EIF2AK3, EMP2, FAM111B, FCRL1, FCRL2, FOXO6, GCSAM, HIP1R, HMCES, HMHB1, HRK, IGLL5, IKZF3, IRF4, KCNK12, KLHL14, LEF1, LTB, MAD2L2, MME, MS4A1, MYO1C, NEIL1, NIBAN3, NPPC, NPY, NRM, P4HA2, PAX5, PCDH9, PLEKHG1, POU2AF1, PPP2R3B, QRSL1, RAB30, RAG1, RAG2, RAPGEF5, RIMS3, RUBCNL, SEMA6A, SERHL2, SH2D4B, SNX25, SPRING1, STAG3, SYNE2, SYVN1, TCF3, TCL1A, TERF2, TIFA, TMEM243, TNFRSF13C, VASN, VPREB1, VPREB3, ZCCHC7, ZNF101
Column: bcd-24-0342_supplementary_tables_s1-s21_suppst1.xlsx-S10_-_scAML_DiffState_Markers-ProB_PreB-like__Top100_scAML

Genes (98): ABCC4, ACSM3, ADRA2A, ANXA3, AP4S1, ARHGAP6, ATP6V0A2, BDNF, C2orf66, CALD1, CD226, CD84, CLEC1B, CMTM5, CSF1, CTNNBL1, CXCL12, CYP7B1, DEPTOR, DNM3, DTD1, ELOVL7, EXOC3L2, F2R, F2RL3, FADS1, FADS2, GATA2, GDF11, GDPD1, GJA4, GP1BA, GP1BB, GP6, GP9, GRK4, GUCY1B1, HACD1, HGD, HYAL3, IGSF10, ITGA2B, ITGB3, KALRN, KIFAP3, LAT, LGALSL, LIMS1, MED12L, MLLT11, MPIG6B, MYLK, NLK, NT5C3A, P2RX5, PDE3A, PDE5A, PDZD8, PF4, PHACTR4, PHTF1, PKIG, PPBP, PSTPIP2, PTGS1, QTMAN, RAB33A, RAB3C, RAP1B, RBPMS2, RGS18, RRN3, SAXO6, SELP, SERPINE2, SH2D2A, SLC27A2, SLC39A3, SLC40A1, SNX5, SPATS2, SPX, STAM, STXBP5, STXBP6, TESPA1, TIMP3, TMEM40, TNIK, TREML1, TTC7B, VEGFC, VWF, WNT11, YARS1, ZBTB16, ZBTB20, ZNF555
Column: bcd-24-0342_supplementary_tables_s1-s21_suppst1.xlsx-S10_-_scAML_DiffState_Markers-MEP_MkP-like__Top100_scAML

Genes (96): A4GALT, ABCB9, ACSBG1, AGFG2, APOC1, APOE, ARV1, ATAD3A, ATP5IF1, ATP7B, B9D1, BCCIP, C16orf95, CCT6A, CD40LG, CENPX, COQ3, CSTF2, CXADR, DKC1, EIF2B3, EPCAM, EPHB4, ERCC6L, FADS2, FAM178B, FAM89A, FXN, GAL, GAR1, GBGT1, GOT2, GPT, GRTP1, GSTM3, HBS1L, HES6, HMGN5, IRF6, KCNH2, LCA5, LDB1, LEPR, LPCAT3, LYAR, MAP2K2, METAP2, METTL2A, MPC2, MRM1, MRPL2, MRPL35, MRPL37, MRPL39, MRPS10, MRPS17, MRPS7, MRTO4, MUC1, NECAB1, NMNAT3, NMU, NUDC, NUP37, PAK1IP1, PCCB, PDCD2L, PHF6, PKLR, PLA2G12A, PNPO, POLE2, PPIL1, PPT2, PRKAR1B, PSMG1, PYCR1, REXO2, SEC14L2, SLC10A4, SLC16A9, SLC25A15, SLC44A4, SMIM10, STK25, THOC3, TMEM141, TMEM14C, TOMM40, TRAP1, TSFM, TSPAN17, TST, TXN2, UBASH3A, WDR4
Column: bcd-24-0342_supplementary_tables_s1-s21_suppst1.xlsx-S10_-_scAML_DiffState_Markers-Early_Erythroid-like__Top100_scAML

Genes (99): ABCB10, ABCG2, ACSL6, ADIPOR1, ALAD, AMMECR1, ANKRD9, AQP1, BCL2L1, BLVRB, BNIP3L, BPGM, BSG, CCNDBP1, CDC27, CLCN3, CMAS, CPEB4, CPOX, CR1L, CRB1, DCAF11, DCAF12, DHRS13, DMTN, DPM2, EIF2AK1, EMC3, EPB41, ERMAP, FAXDC2, FBXO7, FBXO9, FECH, FHDC1, FKBP8, GCLC, GCLM, GLRX5, HAGH, HBA1, HBA2, HBB, HBM, HEMGN, HMBS, IFIT1B, KAT2B, KLC3, MARCHF8, MIMS2, MOSPD1, MXI1, NATD1, NUDT4, OSBP2, PHLPP2, PIGQ, PITHD1, PPME1, PRDX2, RAD23A, RANBP10, RAP1GAP, RFESD, RHCE, RHD, RNF123, RUNDC3A, SLC25A37, SLC25A39, SLC2A1, SLC4A1, SLC6A9, SMIM5, SNCA, SNX22, SOX6, SPTA1, STOM, STRADB, TANGO2, TBCEL, TMCC2, TMEM86B, TMOD1, TNS1, TRAK2, TRIM58, TSPAN5, TSPO2, TUBG1, UBAC1, UROD, VCF1, WNK1, XPO7, YIPF6, YPEL4
Column: bcd-24-0342_supplementary_tables_s1-s21_suppst1.xlsx-S10_-_scAML_DiffState_Markers-Late_Erythroid-like__Top100_scAML

Genes (96): ACSL4, AFF2, ALS2, ANGPT2, ARMC8, ATP6V0A2, BACE2, CACNA1D, CD8B, CDK15, CHDH, CLC, CNKSR3, CNRIP1, CPA3, CRPPA, CSF1, CSF2RB, CTNNBL1, DLC1, DNAH8, DTWD2, DUOX2, EDARADD, ENPP3, EPS15L1, EPX, EXD3, FAM110A, FCER1A, FERMT2, FOXJ1, GALC, GATA2, GDF11, GPR141, GRAP2, HDC, HPGD, HPGDS, HSPG2, IKZF2, IL13, IL17RB, IL33R, IL5RA, LAT, LIF, LMO4, LRP4, MEIS2, MITF, MRPL16, MS4A2, MS4A3, MSS51, NDFIP2, NLK, NMT2, NR4A3, NTRK1, PDCD4, PIK3R6, PLAC9, PLAT, PLGRKT, PPM1H, PRG2, PTGDR2, RAB33A, REXO5, RHBDD2, RPS6KA5, RYR3, S1PR1, SACK1F, SERP2, SLC10A5, SLC18A2, SLC24A3, SLC27A2, SLC45A3, SNX5, SPINK4, SUPT20H, TCN1, TESPA1, TEX9, TLDC2, TNIK, TPSAB1, TPSB2, TPSD1, TPSG1, TSPYL2, VWA5A
Column: bcd-24-0342_supplementary_tables_s1-s21_suppst1.xlsx-S10_-_scAML_DiffState_Markers-EoBasoMast-like__Top100_scAML

Genes (98): AHCY, AIF1L, ANO7, AZU1, C1QBP, C1QTNF4, CAD, CALR, CCDC3, CDCA7, CDCA7L, CDK4, CEBPE, CERS1, CLEC11A, COQ8A, CPNE7, CST7, CTSG, DCTPP1, DHCR7, EBNA1BP2, EEF1AKMT4, ELANE, ERLIN1, EXOSC5, FAH, FAM161A, FAM216A, FARSA, FBL, FKBP11, GALNT14, GAMT, GCSH, GGCT, GPT2, HINT1, IGFBP2, IGLL1, IMPDH2, IPO4, KATNB1, LKAAEAR1, MACROD1, MATK, METTL26, MGST1, MIF, MPO, MRPS26, MYBBP1A, NAP1L1, NHP2, NIT2, NME1, NOLC1, NPM3, NPW, NR1I2, NUCB2, OGFOD3, PAICS, PDCD5, PDIA6, PLPPR3, PLTP, PM20D2, POLD2, PRRT4, PRSS57, PRTN3, PUM3, PUS7, RABEPK, RAC3, RBFOX3, RCN1, RTN4R, RUVBL2, SAMD10, SCARB1, SCCPDH, SFXN4, SLC17A9, SLC19A1, SLC27A5, SMKR1, SNORC, SNRPD1, SNRPE, SNRPF, SRM, STKLD1, TM7SF3, TSPOAP1, UGT3A2, UNG
Column: bcd-24-0342_supplementary_tables_s1-s21_suppst1.xlsx-S10_-_scAML_DiffState_Markers-GMP-like__Top100_scAML

Genes (93): ADGRA2, ADISSP, AGRP, AK2, AP5B1, ARTN, ATL3, AZU1, BMP8B, BRI3BP, CCL23, CENPB, CEP55, CFD, CITED4, CLEC11A, CLMB, CLSTN2, CLTCL1, CLUH, COLGALT1, COX8A, CST7, CTSG, DEFA3, DEFB1, ELANE, EMB, ERLIN1, FAAP100, FAM107B, FUT4, GGA2, GPI, GYS1, HAL, HDAC4, HRH2, IL31RA, INAVA, ITGA7, KBTBD11, KIAA0930, LRP3, LRRC45, LYST, LYZ, MBD3, MCMBP, MEF2D, MPO, MRPL33, MT1F, MT1G, MT1X, NDUFB9, NETO2, NKG7, NXT2, P2RY2, P4HB, PDIA4, PDZD7, PIWIL4, PPP1R27, PRLR, PRTN3, QSOX1, RAB27A, RAB44, RAD9B, RETN, RFX8, RNASE2, RNASE3, RNF175, SEC23B, SERPINB10, SERPINB8, SLC1A3, SLC26A8, SLC44A1, SLC75A1, SLPI, SPEF2, SRGN, TASL, TDRD7, THBS4, TMT1B, TONSL, TPRN, TRERF1
Column: bcd-24-0342_supplementary_tables_s1-s21_suppst1.xlsx-S10_-_scAML_DiffState_Markers-ProMono-like__Top100_scAML

Genes (95): ACSL1, ADGRE3, AGFG1, APOBEC3A, AQP9, ARAP1, ASAH1, ASGR1, BCL2A1, BCL6, BRI3, C19orf38, C1QA, C5AR1, C9orf72, CARD16, CD14, CD300E, CD68, CEBPB, CHST15, CHST7, CLEC7A, CTSS, CYP1B1, EAF1, EFHD2, FBXL5, FCAR, FCER1G, FCGR2A, FCGR3A, FCN1, FFAR2, FGR, FLVCR2, FPR1, FTL, G0S2, GIMAP4, GNS, GPBAR1, HMOX1, IFI30, IFNGR2, LILRA1, LILRA5, LILRA6, LILRB2, LILRB3, LIPN, LRP1, LRRC25, LRRK2, LY96, MAFB, MEGF9, MGAT1, MS4A7, NADK, NAMPT, NINJ1, NLRP12, NPC2, OTUD1, PILRA, PLEKHO2, PRKACA, PSAP, RBP7, RRAS, S100A11, S100A12, SECTM1, SERPINA1, SH3BP2, SLC11A1, SLC15A3, SLC16A6, SLC43A2, SLC7A7, SMPDL3A, SNX18, STX11, TMEM127, TNFRSF1B, TOM1, TREM1, TYMP, UBE2D1, UBXN11, UPP1, VNN2, WARS1, ZDHHC7
Column: bcd-24-0342_supplementary_tables_s1-s21_suppst1.xlsx-S10_-_scAML_DiffState_Markers-Monocyte-like__Top100_scAML

Genes (97): AP1S3, ARF3, ARHGAP31, ARL4C, ASB2, B3GNT7, BATF3, BRI3BP, BTLA, CCR6, CD180, CD1C, CD1E, CD5, CD74, CIITA, CLEC10A, COL9A2, CPVL, CRIP3, CSF2RA, CST3, CTSV, CTSZ, CXCL14, DAPP1, DBI, DPYSL2, ENHO, ENTPD1, FBLN2, FCGR2B, GAS6, GFRA2, GHRL, GIPR, GPAT3, GPR18, GPR183, HDAC3, HDAC9, HLA-DMA, HLA-DMB, HLA-DOA, HLA-DOB, HLA-DPA1, HLA-DPB1, HLA-DQA1, HLA-DQB1, HLA-DQB2, HLA-DRA, HLA-DRB1, HPD, HPS5, HTR7, IDO1, IGFLR1, IL13RA1, INPP5F, ITGA7, ITGB7, JAK2, KCNMB1, KDM2B, KIF17, MAP4K1, MPZL3, MRC1, MYO1E, NDRG2, OLFML3, P2RY6, PAK1, PEA15, PIGR, PKIB, PLD4, PPFIA4, PPM1J, RAB29, S100B, SAMHD1, SEZ6L, SGCA, SLC41A2, SLC4A3, SPATS2L, SYT2, TCEA3, TCTN3, TIGAR, TLR10, TMEM109, TNFRSF11A, UVRAG, WNT10B, ZNF366
Column: bcd-24-0342_supplementary_tables_s1-s21_suppst1.xlsx-S10_-_scAML_DiffState_Markers-cDC-like__Top100_scAML

Genes (92): ABHD15, ADAM19, ASIP, AZIN2, C12orf75, CADM4, CARD11, CCDC183, CCDC50, CHPF, CIB2, CLEC4C, CLIC3, CUEDC1, CUX2, CXCR3, CYB561A3, CYP46A1, DERL3, DNASE1L3, DRD4, EPHA2, EPHB1, ERN1, FAM177B, FCHSD2, FHIP1A, GZMB, HERPUD1, IDH3A, IFNLR1, IL3RA, IRF7, KCTD19, KCTD5, LCN12, LDLRAD4, LGMN, LILRA4, LIME1, LRRC36, MAPKAPK2, MARCHF9, NIBAN3, NUDT17, OFD1, P3H2, PACSIN1, PALD1, PAXX, PCDHGC3, PCED1B, PFKFB2, PHEX, PLEKHD1, PLXNA4, PNOC, POLB, PPM1J, PPM1K, PPP1R14B, PRMT7, PROC, PTCRA, PTGDS, PTPRS, RUBCN, SCAMP5, SCT, SEC61B, SERPINF1, SHD, SIDT1, SIT1, SLC15A4, SLC35F3, SMPD3, SPCS1, SPIB, SRP14, STAMBPL1, TLR9, TMEM8B, TPM2, TRAF4, UGCG, VASH2, VEGFB, WNT10A, ZDHHC17, ZFAT, ZNF791
Column: bcd-24-0342_supplementary_tables_s1-s21_suppst1.xlsx-S10_-_scAML_DiffState_Markers-pDC-like__Top100_scAML

Genes (397): ABCC4, ABHD15, ABHD2, ACOT11, ACSM3, ACY3, ADAM28, ADCY9, ADD2, ADPRHL1, AEBP1, AFF3, AGTRAP, AIG1, AKAP12, AKR1C3, ALAS2, ALDH1A1, ALDH2, AMN, ANGPT1, ANGPT2, ANK1, ANXA5, APBA2, APBB2, APOBEC3A, APOC1, APOE, AQP3, ARG1, ARHGAP22, ARTN, ASCL2, ASGR1, AVP, AZU1, BAALC, BASP1, BEX2, BLNK, BMP3, C19orf38, C1QA, C1QTNF4, C5AR1, C9orf43, CA2, CALCRL, CALN1, CAMK1, CAMK4, CAPRIN2, CBX4, CCDC136, CCDC50, CCL23, CCL3, CCNA1, CCNB2, CD14, CD180, CD1C, CD300E, CD34, CD36, CD44, CD48, CD74, CD79B, CD86, CDC42BPA, CEBPD, CEBPE, CES1, CFD, CIITA, CITED4, CLC, CLEC10A, CLEC11A, CLEC1B, CLEC5A, CLIP4, CNRIP1, COL4A5, CPA3, CPVL, CRHBP, CSF1, CSF2RB, CST3, CSTA, CTSG, CXCL16, CXCL3, CYP7B1, CYTL1, DAPK1, DBN1, DNAJA4, DNAJC25, DNAJC5B, DNAJC6, DNM3, DNTT, DOCK1, DPPA4, DPYSL2, DTX1, DTX4, DYRK3, EBF1, ECM1, EDARADD, EGR3, EHD2, ELANE, EMID1, EMILIN2, EMP1, ENHO, ENOSF1, EPB42, EPOR, EPSTI1, F13A1, FABP5, FAM178B, FAS, FCER1A, FCER1G, FCGR3A, FHL1, FHL2, FKBP4, FUT7, FXYD6, G0S2, GAS6, GATA1, GATA2, GFI1B, GLIPR1, GNG2, GOLGA8B, GPR174, GPR183, GRAMD1B, GREM1, GSTM3, GYPA, HBZ, HCST, HDAC9, HDC, HEMGN, HGF, HMHB1, HMMR, HMOX1, HNMT, HOXB2, HPGD, HPGDS, HRH2, HSBP1L1, ID2, IFI27, IFI30, IFIT1B, IGFBP2, IGFBP7, IGLL1, IGSF10, IKZF2, IL18, IL1B, IL1R2, IL2RA, IL33R, IL3RA, IL5RA, ING1, INSR, IRF7, IRF8, IRX3, ITGA2B, ITGB3, KCNH2, KCNK17, KCTD5, KEL, KIF17, KIT, KLF11, KLF2, KLF4, KLF9, KLK1, KRT18, KRT8, LAPTM4B, LAT2, LGALS1, LGALS2, LILRA4, LILRB4, LIN7A, LRRC25, LTBP1, LY86, LYZ, MAFB, MAGEF1, MAMDC2, MAP1A, MARCKS, MARCO, MAT2A, MBOAT2, MDFI, MED12L, MGST1, MINPP1, MME, MMP2, MMRN1, MPO, MRAS, MRC1, MRPL33, MS4A2, MS4A6A, MS4A7, MSI2, MSLN, MSRB3, MT1G, MTMR11, MXD3, MYCN, MYH10, MYL4, MYRIP, NCF2, NDFIP1, NEGR1, NFIA, NHERF2, NKD2, NKG7, NPDC1, NPR3, NR6A1, NRIP1, NTN1, P2RX5, PACSIN1, PAG1, PBX1, PDE4A, PDZD2, PF4, PIK3AP1, PILRA, PKIB, PLCB1, PLD4, PLP2, PLXNB1, PPBP, PPM1H, PPP1R14A, PRAM1, PRDM16, PRKAR2B, PRLR, PTCRA, PTX3, PXN, PYGL, RAB27B, RAB31, RAB32, RAB38, RAG1, RAG2, RBM47, RBPMS, RBPMS2, RFX8, RHD, RHPN1, RNASE2, RNASE3, RNASE6, RNF175, ROBO4, S100A10, S100A13, S100A4, S100A8, S100A9, S100P, S100Z, SAMHD1, SCPEP1, SCRN1, SCT, SELENBP1, SERPINA1, SERPINB2, SERPINB8, SERPINF1, SERPING1, SFT2D2, SH3BP4, SH3TC1, SHANK3, SHD, SIGLEC12, SIRPB2, SKAP2, SLC18A2, SLC22A4, SLC2A14, SLC2A4RG, SLC30A1, SLC37A2, SLC40A1, SLC4A1, SLC7A7, SLC8A1, SLCO3A1, SMOX, SMPD3, SNX22, SNX9, SORL1, SOX6, SPATS2L, SPIB, SPINK2, SPNS3, SRPK1, SSX2IP, ST18, STAR, STEAP3, STON2, STX11, SUCNR1, SVOPL, TAL1, TCF4, TCL1A, TFEC, TFPI, TFR2, TGFBI, TGM2, THBS1, TM4SF1, TMCC2, TMEM176B, TMIGD2, TNFRSF21, TNNI2, TP53INP1, TPPP3, TPSAB1, TPSD1, TRAF4, TRIM58, TRPM2, TSPAN5, TTC14, TUBA1B, UBE2C, UGT2B11, UQCR11, USP44, VIM, VNN1, VPREB1, WT1, ZBTB16, ZBTB37, ZBTB8A, ZEB1, ZNF439, ZNF503, ZNF667, ZNF711, ZNF804A
Column: bcd-24-0342_supplementary_tables_s1-s21_suppst1.xlsx-S11_-_scAML_DiffState_Models-Gene

Genes (55): ASXL1, ASXL2, BCOR, BCORL1, BRAF, BRCC3, CALR, CBL, CEBPA, CREBBP, CSF3R, DDX41, DNMT3A, ETV6, EZH2, FLT3, GATA1, GATA2, IDH1, IKZF1, JAK2, JAK3, KDM6A, KIT, KMT2A, KMT2C, KMT2D, KRAS, MPL, MYC, NF1, NFE2, NPM1, NRAS, PDS5B, PHF6, PTPN11, RAD21, RUNX1, SETBP1, SETD2, SF3B1, SMC1A, SMC3, SPI1, SRSF2, STAG2, TET2, TP53, TTN, U2AF1, U2AF2, WT1, ZBTB7A, ZRSR2
Column: bcd-24-0342_supplementary_tables_s1-s21_suppst1.xlsx-S13_-_AML_Genotype_to_Phenotype-Alteration

Genes (39): ASXL1, ASXL2, ATM, ATR, BCOR, BRAF, BRCA2, CALR, CBL, CREBBP, DNMT3A, EZH2, FLT3, GATA2, IDH1, IDH2, JAK2, KDM2A, KDM5B, KIT, KRAS, MPL, NOTCH1, NPM1, NRAS, NTRK2, PHF6, PPM1D, PTPN11, RAD21, RUNX1, SETBP1, SETD2, SF3B1, SH2B3, STAG2, TET2, TP53, WT1
Column: bcd-24-0342_supplementary_tables_s1-s21_suppst1.xlsx-S18_-_Tapestri_CO131_Panel-Genes

Genes (77): ADD2, AHSP, ALAS2, APEX1, AVP, AZU1, BST2, C1QTNF4, CA1, CA2, CD14, CD34, CD36, CDC20, CDCA7, CDK6, CDKN1C, CLDN10, CLEC11A, CLU, CNRIP1, CRHBP, CTNNBL1, CTSG, ELANE, EPCAM, FAM178B, FCER1A, FCGR3A, FCN1, GRN, GYPA, HBA1, HBA2, HBB, HBD, HBM, HOPX, HPGDS, HSD17B11, IGLL1, ITGA2B, KCNH2, KLF1, LGALS1, LST1, LUC7L3, LYZ, MLLT3, MPO, MS4A3, MSI2, NPR3, PDZD8, PLAC8, PNISR, PPP1R14A, PRSS57, PRTN3, RETN, REXO2, RNASE2, S100A12, S100A8, S100A9, SAMHD1, SERPINA1, SERPINB1, SLC44A1, SPINK2, SRGN, TAF1D, TAOK3, TSPAN17, TSPO, VCAN, ZBTB20
Column: bcd-24-0342_supplementary_figure_s4_suppsf4.pdf-0-Unnamed_6

Genes (60): ACY3, ADA, AGPS, AKAP12, BANK1, BCL7A, BEX1, BLK, BLNK, BST2, CD34, CD79A, CD79B, CD83, CD9, CDK6, CLU, CSF3R, CYGB, DNTT, FCER2, FLT3, GZMB, H4C3, IGLL1, IL4R, IRF4, IRF7, ITM2C, LAIR1, LAT2, LILRA4, MAD2L2, MED13L, MKI67, MLLT3, MS4A1, NIBAN3, NPY, NREP, NUSAP1, PCNA, PRSS57, RALGPS2, SATB1, SERPINB1, SERPINF1, SMC4, SOCS2, SPINK2, SPNS3, TASL, TCL1A, TNFRSF13C, TOP2A, TYMS, UBE2C, UGCG, VPREB1, VPREB3
Column: bcd-24-0342_supplementary_figure_s5_suppsf5.pdf-0-Unnamed_4

Genes (38): AZU1, C12orf75, C1QTNF4, CAPG, CD164, CD1C, CD34, CDK6, CLDN10, CLU, CRHBP, CST3, CTSG, CTSZ, ELANE, FCER1A, FUT1, HOPX, IGLL1, IRF8, LGALS1, LYZ, MPO, MRPL33, MS4A3, MSI2, MYC, PLAC8, PNISR, PRSS57, PRTN3, RETN, S100A8, S100A9, SAMHD1, SERPINB8, SPINK2, TAOK3
Column: bcd-24-0342_supplementary_figure_s5_suppsf5.pdf-0-Unnamed_5

Genes (21): AZU1, BST2, CD164, CDCA7, CLU, CPA3, CRHBP, CTSG, ELANE, FABP5, FUT1, H2AZ1, IGLL1, MLLT3, MPO, PRTN3, SDF2L1, SPINK2, TK1, TNFSF13B, UBE2C
Column: bcd-24-0342_supplementary_figure_s6_suppsf6.pdf-0-Unnamed_2

Paper: PMC12209776 (part 4 of 4)
